Paper: PMC12125301
Source: Rummagene, which extracts columns of genes from supplementary tables. Genes are given as human symbols even where the study used another organism, and not in the table's order.

Column: 41467_2025_60213_MOESM1_ESM.pdf-3-CD8a
Genes (21): B3GAT1, CCR4, CCR7, CD14, CD19, CD27, CD34, CD38, CD4, CXCR4, ENTPD1, FAS, FOXP3, FUT4, IL7R, ITGB3, LAG3, PDCD1, PTPRC, SIGLEC1, SLAMF1

Column: 41467_2025_60213_MOESM1_ESM.pdf-18-4
Genes (18): B3GAT1, CCR4, CCR7, CD14, CD27, CD34, CD38, CD8A, CXCR4, ENTPD1, FAS, FOXP3, IL7R, ITGA2, PDCD1, PTPRC, SIGLEC1, SLAMF1

Column: 41467_2025_60213_MOESM1_ESM.pdf-19-Unnamed_0
Genes (7): CD38, CD4, ENTPD1, FOXP3, ITGB3, PDCD1, PTPRC

Column: 41467_2025_60213_MOESM1_ESM.pdf-40-LTB
Genes (19): ANXA1, ARF1, CALM1, FLT3LG, HMGB1, ICAM2, ITGA4, ITGB1, ITGB2, LTB, MANF, PECAM1, PTPRC, RPS19, SELL, SEMA4D, TGFB1, TNFSF13, YARS1

Column: 41467_2025_60213_MOESM1_ESM.pdf-40-Pearso
Genes (20): ACTB, ATP5MG, CD34, CLIC1, DUSP1, FOS, GSTP1, HCST, ICAM2, IL1B, IRF8, LTBR, ODC1, PFN1, RANBP1, S100A10, SELPLG, SEPTIN9, VIM, ZFP36
